Paper: PMC7911179
Gene lists read by software from the paper's tables and supplementary files (Rummagene). Names were converted to human gene symbols, whatever the organism studied; row order is not kept.

Column: viruses-13-00179.nxml--Restriction_Factor
Caption: constitutes the first cellular RF against HCMV which operates via entry inhibition (Figure 1, **Table 1**)  Overview of host RFs targeting HCMVAcronymGal-9MxBPMLSp100DaxxATRXMORC3TRIM43SPOC1IFI16BclAF1ZAPHTLFAPOBEC3SAMHD1Viperin
Genes (9): ATRX, FOXN2, IFI16, MORC3, PHF13, PML, SAMHD1, TRIM43, ZC3HAV1
